Source: Rummagene, which extracts columns of genes from supplementary tables. Genes are given as human symbols even where the study used another organism, and not in the table's order.

Genes (1848): AATF ABCF1 ABHD14A ABHD17A ABHD3 ABI1 ABI3 ABT1 ACAA2 ACADM ACAP2 ACAT2 ACP1 ACP5 ACTB ACTG1 ACTN4 ACTR10 ACTR2 ACTR3 ACYP2 ADA ADAR ADD3 ADGRE5 ADH5 ADPGK ADRM1 ADSS2 AGPAT2 AGTRAP AHSA1 AIMP1 AIP AK2 AKAP13 AKAP9 AKIRIN2 AKNA AKR1A1 AKR1B1 AKTIP ALDH9A1 ALDOA ALG5 ALKBH5 ALKBH7 ALOX5AP AMZ2 ANAPC11 ANAPC15 ANAPC5 ANKRD11 ANKRD39 ANP32A ANTKMT ANXA2 ANXA5 ANXA6 AOAH AP1G2 AP1S1 AP2B1 AP2M1 AP2S1 AP3D1 AP3M2 AP3S1 APBB1IP APMAP APOBEC3C APOBEC3G APOBEC3H APOL3 APOL6 AQP3 ARAP2 AREG ARF1 ARF3 ARF4 ARF5 ARFGAP2 ARFGAP3 ARHGAP18 ARHGAP25 ARHGAP30 ARHGAP9 ARHGDIA ARHGDIB ARHGEF1 ARHGEF6 ARID5A ARIH2 ARL1 ARL16 ARL2 ARL4A ARL5A ARL6IP1 ARL6IP6 ARLN ARMCX6 ARPC1B ARPC2 ARPC3 ARPC4 ARPC5 ARPC5L ARPP19 ARRB2 ASCC2 ASCC3 ATF3 ATF4 ATF7IP ATG101 ATG12 ATG4B ATG5 ATOX1 ATP1B3 ATP2A3 ATP2B4 ATP5F1B ATP5F1C ATP5F1E ATP5IF1 ATP5MC1 ATP5MC3 ATP5ME ATP5MF ATP5MK ATP5PF ATP6AP1 ATP6V0C ATP6V0D1 ATP6V0E1 ATP6V1D ATP6V1F ATRAID ATRX ATXN1 AUP1 AURKAIP1 B2M BAG1 BAK1 BANF1 BATF BAX BAZ1B BCL2L1 BCL7C BCLAF1 BDP1 BEX2 BHLHE40 BID BIRC3 BLOC1S1 BLVRA BNIP3L BOLA3 BPTF BRD10 BRD2 BRD4 BRIX1 BRK1 BRMS1 BSG BST2 BTF3L4 BTG3 BTN3A1 BTN3A2 BUB3 BUD31 BZW1 C11orf58 C12orf75 C14orf119 C15orf61 C1D C1GALT1 C1QC C1orf122 C1orf162 C1orf35 C21orf91 C22orf39 C3AR1 C6orf62 CACYBP CALCOCO2 CALHM2 CALM1 CALM2 CALM3 CALR CAND1 CAP1 CAPG CAPN1 CAPN2 CAPZA1 CAPZA2 CAPZB CARD16 CARHSP1 CASP3 CASP4 CAST CAT CBFB CBLB CCAR1 CCDC107 CCDC12 CCDC124 CCDC167 CCDC28A CCDC85B CCDC88C CCL3 CCL3L3 CCL4 CCL4L2 CCL5 CCM2 CCND2 CCNDBP1 CCR5 CCR6 CCR7 CCS CCT2 CCT5 CCT7 CD164 CD2 CD247 CD27 CD2BP2 CD38 CD3D CD3G CD52 CD53 CD55 CD58 CD6 CD63 CD7 CD70 CD74 CD81 CD82 CD8A CD8B CD96 CD99 CDC123 CDC25B CDC37 CDC40 CDC42 CDC42EP3 CDC50A CDK12 CDK2AP2 CDKN2A CDV3 CEBPB CEBPD CEBPZ CEMIP2 CENPC CERS2 CFAP36 CFL1 CFLAR CHCHD1 CHCHD2 CHCHD3 CHCHD5 CHCHD7 CHD3 CHD9 CHMP1A CHMP4A CHMP4B CHMP5 CHORDC1 CHST11 CHST12 CIAO1 CIAO2A CIAO2B CISD1 CISD2 CISD3 CKLF CKS2 CLDND1 CLEC2B CLIC1 CLIC3 CLINT1 CLK1 CLTA CLTB CLU CMC1 CMC2 CMTM3 CNDP2 CNN2 CNOT4 CNOT6L COA1 COA3 COA5 COA8 COMMD2 COMMD4 COMMD7 COMMD8 COMT COPB1 COPB2 COPE COPS2 COPS3 COPS5 COPS6 COPS9 COPZ1 CORO1A COTL1 COX16 COX17 COX20 COX5A COX5B COX6A1 COX6B1 COX6C COX7A2 COX7B COX8A COXFA4 CPNE7 CRELD2 CREM CRIPT CSK CSNK1A1 CST7 CTBP1 CTLA4 CTNNBL1 CTSC CTSD CTSH CTSL CTSW CUEDC2 CUTC CXCR3 CXCR6 CYB561D2 CYB5B CYB5R3 CYBA CYBC1 CYC1 CYCS CYFIP2 CYRIB DAP3 DAXX DAZAP2 DBI DBNL DCAF11 DCAF13 DCAF7 DCP2 DCPS DCTD DCTN2 DCTN3 DCTPP1 DCUN1D5 DCXR DDA1 DDAH2 DDB1 DDB2 DDRGK1 DDX17 DDX27 DDX39A DDX46 DECR1 DEDD2 DEF6 DEK DENND1B DENR DERL1 DERL2 DESI1 DGKA DHX15 DHX36 DHX9 DIAPH1 DIP2A DKC1 DLD DNAJA1 DNAJA2 DNAJB1 DNAJB11 DNAJB14 DNAJB6 DNAJC1 DNAJC15 DNAJC2 DNAJC8 DNAJC9 DNASE2 DNM2 DNPEP DNPH1 DOCK2 DOCK8 DOK2 DPM2 DR1 DRAP1 DRG1 DUSP2 DUSP23 DUSP4 DUT DYNC1LI1 DYNLL1 DYNLRB1 EBNA1BP2 EBP ECH1 ECHS1 ECI2 EED EEF1A1 EEF1B2 EEF2 EFHD2 EIF2AK1 EIF2AK2 EIF2S1 EIF2S2 EIF2S3 EIF3D EIF3E EIF3H EIF3L EIF4B EIF4E EIF4E2 EIF4EBP1 EIF4EBP2 EIF4G1 EIF4H EIF5A EIF5B EIF6 ELF1 ELMO1 ELOB ELOC ELOF1 ELOVL1 EMC4 EMC6 EMC7 ENO1 ENOPH1 ENSA ENY2 EPS15 EPSTI1 ERBIN ERCC1 ERH ERICH1 ERLEC1 ERP44 ETF1 ETHE1 ETNK1 EVL EWSR1 EXOSC3 EXOSC8 EXOSC9 EZR F2R FAAP20 FABP5 FAM174C FAM32A FAM50A FBL FBXL15 FBXO7 FBXW2 FCER1G FDFT1 FDPS FERMT3 FEZ2 FGFR1OP2 FIBP FIP1L1 FKBP1A FKBP2 FKBP3 FKBP8 FLII FLNA FLOT1 FLT3LG FLYWCH2 FMNL1 FNBP1 FNTA FOS FOSL2 FOXP1 FRG1 FSAF1 FUBP1 FUOM FXYD5 FYN G3BP1 G6PD GABARAPL1 GABARAPL2 GALM GALT GAPDH GBP1 GBP2 GBP4 GBP5 GCHFR GET3 GFUS GGA1 GGA2 GGCT GHITM GIMAP6 GLIPR1 GLIPR2 GLO1 GLRX GLRX3 GLRX5 GLUD1 GMIP GNAI2 GNAI3 GNB2 GNG2 GNG5 GNLY GNPTAB GOLGA8B GOLGB1 GOLPH3 GON4L GPAA1 GPATCH8 GPBP1 GPBP1L1 GPN1 GPR108 GPR183 GPRIN3 GPS1 GRAP2 GRB2 GRHPR GRK2 GRPEL1 GSDMD GSTO1 GSTP1 GTF2A2 GTF2B GTF2H5 GTF3C6 GUK1 GUSB GYG1 GZMA GZMB GZMH GZMK GZMM H1-10 H2AJ H2AX H2AZ1 H2AZ2 HACD4 HADHB HAUS1 HAVCR2 HBB HCFC1R1 HCLS1 HCST HDAC1 HDAC2 HDDC2 HERPUD1 HEXA HIF1A HIGD1A HIKESHI HK1 HLA-A HLA-B HLA-C HLA-DMA HLA-DMB HLA-DPA1 HLA-DPB1 HLA-DQA1 HLA-DQB1 HLA-DRA HLA-DRB1 HLA-DRB5 HLA-E HLA-F HM13 HMG20B HMGB1 HMGB2 HMGN2 HMGN3 HMGN4 HMOX2 HNRNPA2B1 HNRNPA3 HNRNPAB HNRNPC HNRNPD HNRNPF HNRNPH2 HNRNPH3 HNRNPK HNRNPL HNRNPLL HNRNPM HNRNPR HNRNPU HOPX HP1BP3 HPF1 HPRT1 HPS1 HSBP1 HSD17B10 HSH2D HSP90AA1 HSP90AB1 HSP90B1 HSPA1A HSPA1B HSPA4 HSPA5 HSPA9 HSPD1 HSPE1 HSPH1 HTATIP2 ICAM2 ID2 IDH2 IDH3B IDH3G IDS IER3 IER3IP1 IFI16 IFI27 IFI27L2 IFI35 IFI44 IFI44L IFI6 IFIT3 IFITM1 IFITM2 IFITM3 IFNG IFNGR1 IFRD1 IFT20 IFT25 IK IKBKG IKZF3 IL10RB IL16 IL2RB IL2RG IL32 IL7R ILF2 ILF3 ILK IMP4 INO80E INPP5D IP6K2 IQGAP1 IQGAP2 IRF1 IRF2BP2 IRF7 ISCA2 ISG15 ISG20 ISG20L2 ISOC2 IST1 ITGAE ITGAL ITGB1BP1 ITGB2 ITGB7 ITM2A ITM2C ITPA JMJD1C JMJD6 JOSD2 JPT1 JUNB KCNAB2 KDELR2 KDM2A KDSR KGD4 KIAA1143 KIF20B KIF5B KLF2 KLF3 KLHDC3 KLHDC4 KLRD1 KLRG1 KMT2A KPNA2 KPNB1 KRTCAP2 KXD1 LAG3 LAGE3 LAMP1 LAMP2 LAMTOR1 LAMTOR2 LAMTOR5 LAP3 LASP1 LBH LBR LCK LCP1 LCP2 LDHA LDHB LDLRAD4 LDLRAP1 LEF1 LGALS1 LGALS3 LGALS9 LITAF LLPH LMAN1 LMAN2 LMNA LMO4 LPAR6 LPIN1 LPXN LRBA LRP10 LRPAP1 LRRC59 LSM10 LSM12 LSM2 LSM3 LSM6 LSM7 LSM8 LSP1 LTA4H LTAP1 LTB LUC7L2 LY6E LY96 LYPLA1 LYPLA2 LYST MACROH2A1 MAD1L1 MAD2L2 MAEA MAGED2 MAGOH MAL MANF MAP2K1 MAP2K3 MAP3K8 MAP4 MAP4K1 MAP4K2 MAPK1 MAPK1IP1L MAPKAPK3 MAPRE1 MAPRE2 MARCHF7 MAT2A MATK MCM3 MCM5 MCRIP1 MCRS1 MCTS1 MDH1 MDH2 MEAF6 MED29 MED30 MESD METTL23 METTL26 METTL5 METTL9 MFF MGAT2 MIB2 MICAL1 MICOS13 MICU2 MIDN MIEN1 MIF4GD MIS18BP1 MKNK1 MLEC MLF2 MNAT1 MOAP1 MOB1A MORF4L2 MOSPD3 MPC1 MPDU1 MPG MPST MRPL1 MRPL10 MRPL12 MRPL13 MRPL14 MRPL15 MRPL16 MRPL17 MRPL18 MRPL19 MRPL20 MRPL22 MRPL27 MRPL28 MRPL37 MRPL4 MRPL41 MRPL42 MRPL47 MRPL48 MRPL50 MRPL51 MRPL54 MRPL55 MRPL9 MRPS10 MRPS12 MRPS14 MRPS15 MRPS18A MRPS18B MRPS23 MRPS35 MRPS5 MRPS6 MRPS7 MSN MT-CYB MT-ND2 MT-ND3 MT1F MT1X MTCH2 MTDH MTF2 MTHFD2 MTMR14 MVP MX1 MX2 MYC MYCBP2 MYD88 MYDGF MYH9 MYL12A MYL12B MYL6 MYO1F MYO1G NAA10 NAA50 NABP1 NACA NAMPT NAP1L1 NAPA NASP NAXE NBEAL1 NCF4 NCK1 NCKAP1L NCOR1 NDUFA1 NDUFA6 NDUFAB1 NDUFAF3 NDUFAF4 NDUFB10 NDUFB2 NDUFB3 NDUFB6 NDUFB7 NDUFC2 NDUFS2 NDUFS3 NDUFS4 NDUFS6 NDUFS7 NEDD8 NEDD9 NEK7 NELFCD NEMF NFATC2 NFKBIB NHERF1 NICOL1 NIN NINJ2 NIP7 NIPBL NIPSNAP2 NKG7 NME1 NMI NMRAL1 NOP10 NOP53 NOP56 NOP58 NOSIP NPDC1 NQO2 NR4A1 NR4A2 NRBF2 NRBP1 NRDC NSFL1C NSG1 NSMCE4A NT5C NT5C3A NUB1 NUBP2 NUDC NUDT1 NUDT14 NUDT16L1 NUDT21 NUDT22 NUDT5 NUP210 NUTF2 OAS1 OAS2 OASL OAZ1 ODC1 ODF2L OGFR OLA1 OPTN ORMDL2 OS9 OSM OSTF1 OTUB1 OTULINL P2RY8 P4HB PA2G4 PABPC1 PABPC4 PAFAH1B1 PAFAH1B3 PAIP2 PANK2 PARK7 PARL PARP1 PARP10 PARP14 PARP8 PARP9 PARVG PAXX PBDC1 PBRM1 PBX4 PCBD1 PCBP1 PCED1B PCID2 PCMT1 PCNA PCSK7 PDAP1 PDCD1 PDCD10 PDCD5 PDCD6 PDE4D PDE7A PDHA1 PDHB PDIA3 PDIA6 PDLIM2 PDZD11 PEF1 PERP PET100 PFDN1 PFDN2 PFDN6 PFKFB3 PFKP PFN1 PGAM1 PGK1 PGLS PHAX PHF11 PHIP PHLDA1 PHYKPL PIGC PIGT PIH1D1 PIK3R1 PIM3 PIN1 PIP4K2A PITPNC1 PKM PKN1 PLAAT3 PLAAT4 PLAC8 PLEK PLEKHA2 PLEKHB2 PLEKHF1 PLEKHJ1 PLEKHO1 PLGRKT PLIN2 PLSCR1 PMAIP1 PMF1 PMVK PNN PNP PNPLA2 PNPLA8 POLD4 POLR2A POLR2B POLR2E POLR2F POLR2G POLR2H POLR2J POLR2K POLR2L POLR3GL POMP POP4 POP7 PPCS PPDPF PPIA PPIB PPM1B PPM1G PPM1M PPP1CA PPP1CC PPP1R10 PPP1R12A PPP1R18 PPP1R7 PPP2CA PPP2R1A PPP2R2A PPP2R3C PPP2R5A PPP4C PPP4R2 PPP6R1 PPT1 PRDX1 PRDX3 PRDX5 PRDX6 PRELID1 PRF1 PRKACB PRKAG1 PRKAR1A PRKAR2A PRKCB PRKD2 PRKDC PRMT9 PRP4K PRPF31 PRPF38A PRPF40A PRR13 PRRC2C PSAP PSD4 PSENEN PSMA3 PSMA4 PSMA5 PSMA7 PSMB1 PSMB10 PSMB2 PSMB3 PSMB6 PSMB7 PSMB8 PSMB9 PSMC1 PSMC2 PSMC3 PSMC4 PSMC5 PSMD1 PSMD11 PSMD12 PSMD13 PSMD14 PSMD3 PSMD4 PSMD7 PSMD8 PSMD9 PSME1 PSME2 PSMF1 PSPC1 PSTPIP1 PTGES2 PTK2B PTMS PTP4A1 PTP4A2 PTPN1 PTPN18 PTPN22 PTPN4 PTPN6 PTPN7 PTPRC PTPRCAP PTRHD1 PTTG1 PUF60 PWP1 PYCARD PYHIN1 RAB10 RAB11A RAB11B RAB14 RAB1A RAB1B RAB27A RAB29 RAB2A RAB5IF RAB6A RAB7A RAB8A RAB8B RABAC1 RABGAP1L RABIF RAC1 RAC2 RACK1 RAD21 RAD23B RAD50 RALY RAMAC RAN RANBP1 RANBP2 RAP1B RAP1GDS1 RASAL3 RASGRP2 RASSF1 RASSF5 RBBP4 RBBP7 RBCK1 RBM23 RBM3 RBM33 RBM39 RBM42 RBM6 RBM8A RBPJ RBX1 REEP5 REL RER1 REST RFTN1 RFXANK RGL4 RGS1 RHEB RHNO1 RHOA RHOC RHOF RHOT2 RIC8A RILPL2 RING1 RIPOR2 RNASEH2C RNF114 RNF115 RNF125 RNF145 RNF166 RNF167 RNF181 RNF19A RNF213 RNF34 RNF4 RNF7 RNH1 RNPS1 RO60 ROCK1 RPA1 RPA2 RPA3 RPF1 RPL10 RPL10A RPL11 RPL12 RPL13 RPL13A RPL14 RPL15 RPL18 RPL18A RPL19 RPL21 RPL22 RPL23 RPL23A RPL26 RPL26L1 RPL27 RPL27A RPL29 RPL3 RPL30 RPL31 RPL32 RPL34 RPL35 RPL35A RPL36 RPL36A RPL37 RPL38 RPL39 RPL4 RPL5 RPL6 RPL7 RPL8 RPL9 RPLP0 RPLP2 RPN1 RPS10 RPS11 RPS12 RPS13 RPS14 RPS15A RPS16 RPS17 RPS18 RPS2 RPS20 RPS21 RPS23 RPS25 RPS27 RPS27A RPS27L RPS28 RPS29 RPS3 RPS3A RPS4X RPS5 RPS6 RPS6KA1 RPS7 RPS8 RPS9 RPSA RRAGA RRP7A RSL1D1 RTCB RTF2 RTN3 RUNX3 RUVBL1 RWDD4 S100A11 S1PR4 SAE1 SAMD3 SAMD9 SAMD9L SAMM50 SAMSN1 SAP30BP SAR1A SAR1B SARAF SASH3 SAT1 SATB1 SBDS SBNO1 SC5D SCAMP2 SCFD1 SCNM1 SCOC SCP2 SDF2 SDF2L1 SDF4 SDHA SDHAF2 SDHB SDHC SEC11C SEC13 SEC61B SEC61G SELENOH SELENOM SELENOS SELENOT SELL SELPLG SEMA4D SEPTIN1 SEPTIN11 SEPTIN7 SERBP1 SERF2 SERINC3 SERINC5 SET SETX SF3A1 SF3B1 SF3B4 SFT2D1 SH2D1A SH2D2A SH3BGRL3 SH3BP1 SH3GLB1 SH3YL1 SHFL SHISA5 SHKBP1 SHMT2 SIPA1 SIRPG SIRT2 SIRT7 SIT1 SIVA1 SKA2 SKAP1 SKIC8 SLA SLA2 SLAMF1 SLAMF6 SLBP SLC16A3 SLC25A11 SLC25A38 SLC25A5 SLC2A3 SLC2A4RG SLC38A10 SLC38A2 SLC3A2 SLC4A7 SLC66A3 SLC75A1 SLC7A5 SLF1 SLFN5 SLIRP SLTM SLU7 SMARCA2 SMARCB1 SMARCC2 SMARCE1 SMC1A SMC3 SMC4 SMC5 SMG1 SMIM10L1 SMIM12 SMIM15 SMIM29 SMIM7 SMPD1 SMS SMU1 SNAP23 SNAP47 SNAPIN SNF8 SNRNP25 SNRNP40 SNRNP70 SNRPA1 SNRPB SNRPB2 SNRPD1 SNRPD3 SNRPG SNX10 SNX3 SOCS2 SOCS3 SOD2 SP100 SP110 SP140 SPAG7 SPCS1 SPCS2 SPCS3 SPINT2 SPN SPNS3 SPON2 SPOP SPPL2A SQOR SQSTM1 SRA1 SREK1IP1 SRGN SRI SRM SRP14 SRPK1 SRPK2 SRRT SRSF2 SRSF3 SRSF4 SRSF6 SRSF7 SRSF9 SS18L2 SSBP1 SSNA1 SSR3 ST8SIA4 STARD3 STARD3NL STARD7 STAT1 STAT4 STIP1 STK17A STK17B STK25 STMN1 STMN3 STMP1 STN1 STOM STRAP STUB1 STX4 STX8 SUB1 SUCLG1 SUMO1 SUMO2 SUMO3 SUPT16H SUPT3H SUPT5H SURF2 SURF4 SVBP SVIP SYAP1 SYNE1 SYNGR2 SYNRG SYTL3 TACC1 TADA3 TAF12 TAF15 TALDO1 TANK TAOK3 TAP1 TAPBP TARS1 TAX1BP1 TBC1D1 TBC1D10C TBCB TBCD TBL1XR1 TCEA1 TCF7 TCIRG1 TDG TENT2 TERF1 TERF2IP TESC TFDP1 TFPT TGFB1 TGFBR2 TGOLN2 THEM4 THEMIS THOC2 THRAP3 TIAL1 TIGIT TIMCC TIMM10 TIMM17A TIMM17B TIMM50 TIMM8B TIMP1 TINF2 TIPRL TLN1 TM2D1 TM2D3 TM9SF2 TMBIM1 TMBIM4 TMBIM6 TMC6 TMCO1 TMED9 TMEM106C TMEM109 TMEM123 TMEM14A TMEM14B TMEM160 TMEM165 TMEM167A TMEM179B TMEM183A TMEM205 TMEM258 TMEM50A TMEM59 TMEM70 TMEM87A TMEM9B TMOD3 TMSB4X TMUB1 TMX1 TNF TNFRSF18 TNFRSF1A TNFRSF1B TNFSF10 TNFSF14 TNFSF8 TOB1 TOMM7 TOP1 TOR1A TOR1AIP1 TOR3A TOX TOX4 TP53I13 TPD52 TPGS1 TPGS2 TPI1 TPM3 TPM4 TPP1 TPR TPRKB TPST2 TPT1 TRABD2A TRAPPC1 TRAPPC2L TRAPPC3 TRIM22 TRPC4AP TSEN15 TSEN54 TSG101 TSNAX TSPAN14 TSPAN5 TSPO TSR2 TTC3 TUBA1B TUBA1C TUBA4A TUBB TUBB4B TWF2 TXK TXN TXNDC17 TXNDC9 TYMP TYROBP U2AF2 UBA1 UBA3 UBA52 UBB UBC UBE2A UBE2D3 UBE2G1 UBE2G2 UBE2J2 UBE2L3 UBE2L6 UBE2N UBE2S UBE2V2 UBE3A UBL5 UBL7 UBN1 UBXN4 UCHL5 UFD1 UHMK1 UNC50 UQCC2 UQCRC1 UQCRC2 UQCRQ URM1 USB1 USF2 USP10 USP16 USP3 USP47 USP8 UTP18 UTRN VAMP5 VAMP8 VASP VBP1 VCF1 VCP VDAC1 VDAC2 VDAC3 VMA21 VOPP1 VPS13C VPS25 VPS26A VPS26B VPS36 VPS37B VTI1B WAS WBP2 WDR1 WDR18 WDR45 WDR83OS WIPF1 WIPI2 WNK1 WSB1 XAB2 XAF1 XCL1 XCL2 XPC XPO1 XRCC5 XRCC6 XRN1 YAF2 YARS1 YBEY YDJC YIF1A YIPF3 YIPF5 YTHDC1 YWHAB YWHAH YWHAQ YWHAZ ZBP1 ZBTB38 ZC3H12A ZC3H15 ZCCHC10 ZCCHC17 ZCRB1 ZDHHC24 ZDHHC6 ZEB2 ZFAND2A ZFAND2B ZFAND6 ZFP36L1 ZFYVE28 ZNF106 ZNF207 ZNF331 ZNF394 ZNF511 ZNF638 ZNF644 ZNF655 ZNF683 ZNF800 ZNF90 ZNHIT1 ZRSR2 ZYX
Column: elife-77335-supp3.xlsx-Naive_T-gene
Caption: dendritic cells (DC), mast cells, B, T, NKT, and NK cells (Supplementary file 2, **Supplementary file 3**)  Differentially expressed genes in the lymphocyte cell populations of the integrated dataset from newly diagnosed human GBM tumours of Pombo Antunes et al., 2021, and the 10× GBM tumours of Neftel et al., 2019

Genes (531): ABHD13 ABHD17A ABI3 ACP5 ADAM19 ADAR ADD3 ADI1 AIF1 AKR1B1 ANKRD28 ANTKMT ANTXR2 ANXA1 AOAH AP3D1 AP3M2 AP3S1 APMAP APOBEC3C APOBEC3G AQP3 AREG ARHGEF7 ARL16 ARL3 ARMCX6 ATF3 ATF7IP2 ATP1A1 ATP6V1D ATPAF1 ATXN1 BAZ2A BCL2 BCL2A1 BCL7C BHLHE40 BIN2 BLVRA BTF3L4 BTG2 BTN3A2 C1orf162 C3 C3AR1 C6orf62 CACYBP CALHM2 CAMK4 CAPG CARS1 CASP3 CBFB CCDC107 CCL20 CCL3 CCL3L3 CCL4 CCL4L2 CCL5 CCR6 CD2 CD247 CD27 CD38 CD4 CD40LG CD5 CD58 CD6 CD69 CD7 CD70 CD74 CD81 CD82 CD84 CD8A CD8B CDC25B CDC42EP3 CDIP1 CDK5RAP1 CDKN1A CEMIP2 CERK CHST12 CIB1 CISH CITED2 CKLF CKS1B CLDND1 CLIC3 CLPP CLU CMC1 CMTM6 COMMD9 COMTD1 CORO1B COTL1 COX5A CPNE7 CREB3L2 CREM CRTAM CRYL1 CSRNP1 CST7 CTLA4 CTSB CTSH CTSL CTSS CTSW CXCL8 CXCR4 CXCR6 CYB5R3 CYTH4 DDAH2 DDIT4 DDX21 DDX39A DEGS1 DGKZ DHRS3 DNAJB1 DNAJC9 DOCK10 DPM2 DPP4 DUSP1 DUSP4 DUSP5 DYNLT3 ECI2 EFHD2 EGR1 EPSTI1 ERN1 ETF1 ETHE1 EXOSC8 F2R FABP5 FAM89B FBLN7 FCER1G FGFBP2 FKBP11 FLOT1 FLT3LG FOS FOSB FOSL2 FRMD4B FRYL FSAF1 FTH1 FUOM FXYD5 G3BP2 G6PD GABARAPL1 GBP1 GBP2 GBP4 GBP5 GGA1 GGA2 GIT2 GLO1 GNA15 GNB1 GNLY GNPDA1 GOLGA8B GPATCH8 GPR171 GPR183 GPRIN3 GSPT1 GSTP1 GYG1 GZMA GZMB GZMH GZMK GZMM H4C3 HADHB HAT1 HAVCR2 HBB HDAC3 HDDC2 HDLBP HECA HIF1A HLA-DMA HLA-DMB HLA-DPA1 HLA-DPB1 HLA-DQA1 HLA-DQB1 HLA-DRA HLA-DRB1 HLA-DRB5 HMGN2 HOPX HOXB2 HSH2D HSP90AA1 HSPA1A HSPA1B HSPB1 HSPE1 HSPH1 HTATSF1 ID2 IDS IFI16 IFI27 IFI35 IFI44 IFI6 IFIT3 IFNG IFNGR1 IKZF3 IL18R1 IL2 IL4I1 IL4R IL7R INPP4B IRAK4 IRF7 ISG15 ISG20 ITGA4 ITGAL ITGB1 ITM2C IVNS1ABP JUN JUNB KDSR KLF2 KLF6 KLF9 KLHDC3 KLHL28 KLRB1 KLRD1 LAG3 LAIR1 LAMP2 LAPTM5 LCP2 LEF1 LEPROTL1 LGALS3 LGALS3BP LGALS9 LIMD2 LITAF LIX1L LMNA LPAR2 LSP1 LTB LTBP4 LUZP1 LY6E LY9 LYAR LYST MAF MAL MALSU1 MAPK1 MAPKAPK3 MATK MAZ MCL1 MCM3 MCM5 MDFIC MDM4 ME2 MED19 MED29 MGAT4A MIB2 MICAL1 MICOS13 MKNK1 MKRN1 MMD MOSPD3 MRPL17 MRPL27 MRPL28 MRPL32 MRPS18A MSL3 MT-ND6 MT1E MT1F MT2A MTHFS MX1 MYADM MYBL1 MYC MYO1G N4BP2L1 NABP1 NCF1 NCF4 NDUFV2 NECAP2 NEDD9 NELFCD NFATC1 NFKB1 NFKBIA NFKBIB NFKBIZ NIN NINJ2 NKG7 NLRC5 NME1 NME4 NR4A1 NT5C3A NUCB2 NUDT14 NUDT4 NUTF2 OAS1 OAS2 OASL OAT OCIAD2 OSM OXNAD1 PBX4 PBXIP1 PCNA PDCD4 PDE4D PER1 PERP PFDN1 PFKFB3 PHLDA1 PHTF2 PIM1 PLAAT3 PLAC8 PLEK PLEKHJ1 PLEKHO1 PLIN2 PLK3 PLSCR1 PMVK PNKP PNP POLR1E PPM1K PPP1R15A PRF1 PRKAR2A PRKCB PRMT9 PRNP PRPF38A PSD4 PSMB8 PSMB9 PTGER2 PTGER4 PTP4A1 PTPN18 PTPRCAP PTRHD1 PTTG1 PTTG1IP PYHIN1 RAB11FIP1 RAB29 RAB9A RASSF5 RBBP7 RBCK1 RBM5 REEP3 RFTN1 RGS14 RHOC RIPOR2 RNASEH2B RORA RPL26L1 RPLP1 RUNX2 RUNX3 S100A10 S100A11 S100A4 SAMD3 SAMD9 SAMD9L SARAF SAT2 SATB1 SELL SH2D1A SH2D2A SH3BGRL3 SHFL SHMT2 SKAP2 SKIC3 SLA2 SLAMF1 SLC2A3 SLC39A8 SLC66A3 SMIM20 SNX9 SOCS1 SOCS2 SPOCK2 SPON2 ST3GAL1 STAT1 STAT4 STING1 STK17B STK24 STMN1 STN1 SUB1 SUPT3H SUSD3 SYNE1 SYPL1 SYTL3 TAB2 TAP1 TARS3 TBC1D10A TBCC TERF1 TESPA1 TFDP1 TGFBR2 THEM4 TIGIT TIMP1 TLE3 TMBIM1 TMED5 TMEM123 TMEM14C TMEM273 TMEM71 TMPO TNF TNFAIP3 TNFRSF18 TNFRSF25 TNFSF10 TNFSF12 TNFSF13B TNFSF14 TOB1 TOX TP53I13 TPST2 TPT1 TRA2A TRADD TRAPPC6A TSPAN5 TTC39C TYROBP UBE2L6 UBL3 UCKL1 UNC119 UPF2 USF2 USP11 USP36 USP4 VAMP5 VIM VPS26B VPS37B VRK3 VSIR WDR82 XAB2 XAF1 XBP1 XCL1 XCL2 YIPF5 YME1L1 YWHAQ ZBP1 ZC3H12A ZCRB1 ZEB2 ZFAND2A ZFP36 ZFP36L1 ZFP36L2 ZNF683 ZNF791 ZNHIT3 ZRSR2
Column: elife-77335-supp3.xlsx-CD4_T-gene

Genes (1825): AAK1 AAMDC AATF ABCF2 ABHD12 ABHD17A ABI1 ABI2 ABI3 ABTB1 ACAA2 ACADS ACAP2 ACAT2 ACIN1 ACO2 ACOT8 ACOT9 ACP5 ACSL4 ACTA2 ACTL6A ACTR1B ACTR3 ACYP2 ADA ADAM17 ADGRE5 ADI1 ADK ADPGK ADRM1 AFF4 AGA AGGF1 AGTRAP AHNAK AHR AIP AK2 AKIP1 AKIRIN2 ALDOA ALG13 ALG3 ALG8 ALKBH5 ALKBH7 ALOX5AP AMMECR1 ANAPC13 ANKH ANKRA2 ANKRD10 ANKRD11 ANKRD37 ANKRD39 ANTKMT ANXA1 ANXA11 ANXA2R ANXA4 ANXA7 AOAH AP1G2 AP1S2 AP2M1 AP3B1 AP3D1 AP3M2 APBB1IP APLP2 APMAP APOBEC3G APOBEC3H APOLD1 AQP3 ARAF ARAP2 AREG ARF4 ARF5 ARHGAP15 ARHGAP9 ARHGEF3 ARID4B ARID5A ARID5B ARIH2 ARL1 ARL2 ARL3 ARL4C ARL5A ARMC10 ARPC1A ARPC1B ARPP19 ARRB2 ARSA ASB2 ASCC1 ASCC2 ASCC3 ASH1L ASNSD1 ASXL1 ASXL2 ATG4B ATIC ATM ATOX1 ATP13A3 ATP1A1 ATP1B1 ATP5F1A ATP5F1C ATP5PO ATP6AP1 ATP6V0E1 ATP6V1C1 ATP6V1E1 ATP6V1G1 ATP6V1H ATRAID ATXN7 B4GALT1 BABAM1 BABAM2 BACC1 BACH1 BAG1 BANF1 BATF BAX BAZ1B BAZ2A BBIP1 BBLN BCAP29 BCL2A1 BCL2L1 BECN1 BEX3 BHLHE40 BIRC2 BIRC3 BLVRA BMAL1 BNIP2 BOD1L1 BOLA3 BRD2 BRD4 BRD9 BRMS1 BTBD10 BTF3L4 BTG3 BUB3 BUD23 BZW2 C12orf57 C12orf75 C12orf76 C14orf119 C15orf61 C16orf54 C19orf25 C1D C1GALT1 C1QBP C1orf122 C1orf162 C1orf56 C21orf91 C22orf39 C3 C3AR1 C3orf38 C8orf33 CABIN1 CALHM2 CALM3 CALU CAMK1 CANX CAPG CAPRIN1 CAPZA2 CAPZB CARD16 CARS1 CASP1 CASP3 CAST CBFB CBLB CBLL1 CBX1 CCAR1 CCAR2 CCDC107 CCDC117 CCDC141 CCDC159 CCDC25 CCDC32 CCDC69 CCDC82 CCDC88C CCDC91 CCL20 CCL3 CCL3L3 CCL4 CCL4L2 CCL5 CCND2 CCNG2 CCNH CCNI CCNL1 CCR1 CCR4 CCR6 CCR7 CCR8 CD14 CD27 CD28 CD2BP2 CD38 CD4 CD46 CD48 CD52 CD53 CD55 CD58 CD59 CD6 CD63 CD69 CD70 CD79B CD81 CD83 CD8A CD8B CD96 CD99 CDC123 CDC37L1 CDC40 CDC42EP3 CDIPT CDK6 CDKAL1 CDKN1A CDKN1B CDKN2A CDV3 CEACAM1 CEBPB CEBPD CEBPZ CEBPZOS CELF2 CEMIP2 CEP290 CEP350 CEP57 CERS2 CFAP298 CFDP1 CGRRF1 CH25H CHCHD1 CHCHD10 CHD2 CHD9 CHIC2 CHID1 CHMP1B CHMP2A CHMP2B CHMP3 CHMP4B CHMP5 CHMP7 CHORDC1 CHP1 CHST11 CHST12 CHTOP CHURC1 CIAO2A CISD1 CISH CITED2 CKAP2 CLDND1 CLEC2B CLEC7A CLIC3 CLK3 CLK4 CLN5 CLPTM1 CLSTN1 CLTA CLTC CLU CMC1 CMC2 CMTM3 CMTM6 CMTM7 CNIH1 CNN2 CNOT4 CNOT6L CNPPD1 CNST COA3 COA4 COA5 COA6 COG4 COMMD3 COMMD4 COMT COPG1 COPS4 COQ4 CORO1B COTL1 COX11 COX19 COX20 COX5A CPNE2 CPNE3 CPNE7 CPQ CPSF6 CRADD CRBN CREB3L2 CREBL2 CRELD1 CREM CRIP1 CRTAP CRTC3 CS CSF1 CSK CSNK1A1 CSRNP1 CST7 CSTF1 CTBP1 CTBS CTDNEP1 CTLA4 CTNNA1 CTSA CTSC CTSW CTSZ CUL1 CUL3 CUL9 CWC15 CXCL8 CXCR3 CXCR6 CXorf38 CYB561D2 CYB5R3 CYC1 CYLD CYP20A1 CYRIB CYTH1 CYTH4 DAP DAPK3 DAPP1 DAXX DAZAP1 DCAF8 DCPS DCTN2 DDAH2 DDHD1 DDX19B DDX24 DDX27 DDX39A DDX5 DDX52 DDX56 DEF8 DEK DENND10 DENND1B DENND1C DERL1 DESI1 DGCR2 DGCR6L DGKZ DHRS12 DHRSX DHX29 DIMT1 DIS3 DMAC1 DNAJA3 DNAJB12 DNAJB6 DNAJB9 DNAJC19 DNASE2 DNM2 DNPH1 DNTTIP2 DOCK10 DOCK11 DOCK8 DOHH DOK2 DPM1 DPM2 DPP3 DPP4 DPP7 DPYD DR1 DRG1 DRG2 DSTN DTNBP1 DTYMK DUSP10 DUSP11 DUSP16 DUSP2 DUSP23 DUSP4 DUT DYNC1I2 DYNLRB1 DYNLT3 E2F4 EAF1 EAPP EBNA1BP2 EBPL ECHDC1 EED EEIG1 EFCAB14 EFHD2 EFR3A EGLN2 EGR1 EHD1 EHMT1 EI24 EID1 EIF1 EIF1B EIF2A EIF2S1 EIF2S3 EIF3G EIF4A1 EIF4A3 EIF4B EIF4E EIF4EBP1 EIF4H EIF5 EIF5B ELAVL1 ELF1 ELK1 ELK3 ELL2 ELMO1 ELOF1 ELOVL5 EMB EMC3 EMC9 EML2 EMP3 ENO1 ENOPH1 ENTPD1 EP400 EPB41 EPHX2 EPRS1 EPS15 EPS8L2 ERCC1 ERGIC1 ERI1 ERN1 ERP44 ETF1 ETFB ETHE1 EVL EXOC7 EXOSC1 EXOSC8 EZR F2R FABP5 FAF1 FAM110A FAM114A2 FAM219B FAM32A FAM3C FANK1 FARS2 FAS FASTK FASTKD5 FBLN7 FBRS FBXL3 FBXO3 FBXO9 FBXW5 FBXW7 FCER1G FCMR FKBP11 FKBP1A FLAD1 FLOT1 FMNL1 FNBP1 FNBP4 FOS FOSB FOXN3 FOXP3 FRMD4B FSAF1 FTL FUOM FUT8 FXN FXR1 FXYD5 G6PD GADD45A GADD45B GAK GALM GALNT10 GALT GAPDH GATA3 GBP2 GBP4 GBP5 GCA GCHFR GDI1 GDI2 GET3 GFER GFM1 GGA1 GGA2 GGCX GGNBP2 GGPS1 GIMAP1 GIMAP2 GIMAP4 GIMAP6 GIMAP7 GIPC1 GK GLIPR2 GLOD4 GLRX GLS GLUD1 GLUL GMPR2 GNA15 GNB1 GNB2 GNG5 GNL3 GNLY GNPAT GOLGA5 GOLGA8B GOLGB1 GON4L GOT1 GOT2 GPAA1 GPATCH4 GPATCH8 GPI GPM6B GPN2 GPN3 GPR132 GPR171 GPR65 GPX1 GRAP2 GRINA GRK2 GRK6 GRN GRSF1 GSS GSTO1 GSTP1 GTF2B GTF2E2 GTF2F1 GTF3C6 GTPBP4 GUSB GYG1 GZMA GZMB GZMH GZMK GZMM H1-10 H1-2 H2AC6 HADHB HAGH HAPLN3 HAX1 HBB HCST HDAC2 HDAC7 HDIP1 HELB HELZ HERC5 HERPUD1 HEXA HEXB HLA-A HLA-DMA HLA-DQA2 HLA-DQB1 HMG20B HMGA1 HMGB2 HMGN4 HMGXB3 HNRNPK HOPX HOXB2 HP1BP3 HPGD HPRT1 HSD17B11 HSF1 HSPA1A HSPA8 HSPB1 HSPD1 HTATIP2 HTRA2 HYOU1 ICA1 ICAM3 ICOS ID2 ID3 IDH2 IDI1 IER3IP1 IFI27 IFI27L1 IFI44 IFI6 IFIH1 IFITM1 IFITM2 IFNAR2 IFNG IFNGR1 IFRD1 IFT20 IFT25 IFT27 IGBP1 IKBKE IKZF1 IKZF2 IL10 IL10RA IL16 IL18R1 IL1R1 IL1R2 IL21R IL27RA IL2RA IL2RB IL2RG IL32 IL6R IL6ST IL7R ILF3 ILKAP IMPDH1 IMPDH2 INIP INPP1 INPP4A INSIG2 IPCEF1 IREB2 IRF1 IRF2 IRF3 IRF5 ISCA1 ISCA2 ISCU ISG15 ISG20 ISOC1 ISOC2 ITFG1 ITGA4 ITGAL ITGB7 ITM2C ITPA IVNS1ABP IWS1 JAK1 JAK3 JAKMIP1 JAML JAZF1 JKAMP JPT1 KAT2B KAT6B KAT8 KCNAB2 KDM6B KDSR KIAA0040 KIDINS220 KIF20B KIF5B KLF13 KLF2 KLF9 KLHDC4 KLRB1 KLRD1 KLRG1 KMT2A KMT2E KPNA3 KRABD5 KRR1 KRT10 KTN1 LAIR2 LAPTM4A LAPTM4B LARP4B LARS1 LAS1L LASP1 LAX1 LAYN LBH LBR LCMT1 LCP1 LCP2 LDLRAP1 LENG1 LEPROT LETMD1 LGALS1 LGALS3 LIMA1 LIMS1 LITAF LLPH LMAN1 LMBRD1 LMCD1 LMO4 LNPEP LONP2 LPAR2 LPP LRP10 LRRC41 LRRFIP1 LSM1 LSM10 LSM12 LSM3 LSM4 LSM5 LSM7 LSR LST1 LTA LTAP1 LTB LTN1 LUC7L2 LY9 LYAR LYPLA1 LYPLAL1 LYRM2 LYRM4 LYSMD2 MACF1 MAD1L1 MAD2L1BP MAEA MAGEH1 MAL MALSU1 MALT1 MAN1A2 MAN1B1 MAP1LC3A MAP1LC3B MAP2K3 MAP3K11 MAP3K8 MAP4 MAP4K2 MAP7D3 MAPK1 MAPK13 MAPK1IP1L MAPKAP1 MAPKAPK3 MARCHF5 MARCHF7 MARCKSL1 MAST4 MAT2B MATK MAX MBNL1 MBOAT7 MBP MCRS1 MCUB MDFIC MDM4 MECP2 MED10 MED15 MED17 MED28 MED31 MED4 MEI1 METTL9 MFAP1 MFNG MGAT1 MGAT4A MGMT MGST2 MGST3 MIB2 MICAL2 MICOS10 MICOS13 MIIP MINDY2 MIOS MKNK1 MLEC MLF2 MLLT3 MMADHC MNAT1 MOB2 MORC3 MOSPD3 MPC1 MPLKIP MRFAP1L1 MRPL10 MRPL11 MRPL17 MRPL19 MRPL2 MRPL23 MRPL28 MRPL3 MRPL36 MRPL40 MRPL49 MRPL50 MRPL51 MRPL52 MRPL55 MRPL9 MRPS14 MRPS27 MRPS31 MSI2 MSN MSRA MT-ATP6 MT-ATP8 MT-CO3 MT-CYB MT-ND4 MT-ND6 MT1E MT1X MTCH1 MTERF4 MTF2 MTFP1 MTG2 MTHFD2 MTHFS MTMR6 MTX1 MVP MX1 MYADM MYC MYD88 MYG1 MYH9 MYO1F MYO5A MZT2B NAA60 NABP1 NAMPT NAPRT NBEAL2 NCAPH2 NCBP2AS2 NCF1 NCF4 NCK1 NCOA1 NCOA3 NCOA4 NCOA7 NCOR1 NCOR2 NCR3 NCSTN NDE1 NDFIP2 NDRG1 NDUFA1 NDUFA11 NDUFA13 NDUFA6 NDUFA8 NDUFAF3 NDUFAF4 NDUFAF8 NDUFB3 NDUFB5 NDUFB6 NDUFC1 NDUFS3 NDUFV2 NDUFV3 NECAP2 NEDD1 NEMF NFAT5 NFATC2 NFATC3 NFE2L2 NFKB2 NFKBIA NFKBIZ NFYB NGLY1 NGRN NHP2 NIBAN1 NICOL1 NINJ1 NINJ2 NIP7 NIPBL NIPSNAP2 NKAP NKG7 NLRC5 NLRP1 NME1 NME3 NMRAL1 NMRK1 NOA1 NOLC1 NONO NOPCHAP1 NPC2 NPDC1 NPRL3 NQO2 NR1H2 NR3C1 NSFL1C NSMCE1 NSMCE2 NSMCE4A NSRP1 NSUN2 NT5C NUBP1 NUBP2 NUCB2 NUDCD2 NUDT16 NUDT2 NUDT5 NUMA1 NUMB NUP107 NUP50 NUP93 NUTF2 NXF1 OAS1 OAZ2 OCIAD2 OLFM2 OPTN ORMDL2 ORMDL3 OS9 OSBPL9 OSTC OTUD5 OTULIN OVCA2 OXA1L OXCT1 OXNAD1 P2RY10 P2RY8 P4HTM PABPN1 PACC1 PAIP1 PAK2 PAM PANK2 PARP1 PARP10 PARP12 PARP14 PARP8 PARP9 PARVB PAXX PBXIP1 PCBD1 PCGF5 PCID2 PCM1 PCMTD1 PCMTD2 PCSK7 PCYT1A PDCL PDCL3 PDE4A PDE4D PDHA1 PDXDC1 PDZD11 PELI1 PEPD PEX16 PEX2 PEX39 PFDN2 PFKFB3 PFKL PGAM1 PGRMC1 PGRMC2 PGS1 PHACTR2 PHAX PHF11 PHF12 PHF20L1 PHF3 PHIP PHKB PHLDA1 PHTF1 PHTF2 PHYKPL PI4KB PICALM PIGC PIGP PIGT PIH1D1 PIK3R1 PIM2 PIM3 PIP4K2A PITHD1 PITPNB PITPNC1 PJA2 PKM PKN1 PLAAT4 PLAC8 PLD3 PLEK PLEKHA2 PLGRKT PLIN2 PLPBP PLPP5 PLSCR1 PMAIP1 PMCH PMM1 PMPCA PMVK PNMA1 PNO1 PNP PNRC2 POLD2 POLDIP2 POLE3 POLR1H POLR2E POLR2H POLR2J POLR2J3 POLR3E POLR3GL POU2F2 PPA1 PPAN PPIB PPIL4 PPM1B PPM1G PPP1CB PPP1R10 PPP1R15A PPP1R18 PPP1R8 PPP2CA PPP2R2A PPP2R5C PPP3CA PPP3CC PPP4C PPP4R2 PPP4R3B PPP6C PPP6R1 PQBP1 PRDM1 PRDX1 PRDX3 PRDX5 PRDX6 PRF1 PRKAA1 PRKAR1A PRKAR2A PRKCB PRKX PRMT2 PRMT7 PRMT9 PRNP PRP4K PRPF40A PRPF8 PRPS1 PRPSAP1 PRPSAP2 PRR13 PRR7 PSAP PSIP1 PSMB2 PSMB4 PSMB5 PSMB6 PSMC2 PSMC3 PSMC5 PSMC6 PSMD11 PSMD14 PSMD6 PSMG3 PSMG4 PTBP1 PTBP3 PTDSS1 PTGER2 PTGER4 PTK2B PTP4A2 PTP4A3 PTPA PTPN1 PTPN18 PTPN4 PTPRA PTPRCAP PTPRJ PTTG1 PTTG1IP PUS7L PWP1 PYHIN1 PYM1 QTRT1 RAB11FIP1 RAB1B RAB22A RAB29 RAB33A RAB5A RAB8B RAB9A RABEP1 RABIF RAC1 RAD21 RAD50 RANGRF RAP1A RAP1GDS1 RARA RASA2 RASGRP1 RASGRP2 RASSF1 RASSF3 RASSF5 RASSF7 RB1 RBKS RBL2 RBM17 RBM22 RBM38 RBM6 RBMS1 RBMX RBPJ RCHY1 RCSD1 RDX REC8 RECQL REEP3 REL RELA RELB REPIN1 RER1 RESF1 REXO2 RFK RFTN1 RGS1 RHBDD2 RHNO1 RHOG RHOH RHOT2 RIC3 RIC8A RIOK3 RIPOR2 RMDN1 RNASEH1 RNF10 RNF11 RNF113A RNF145 RNF146 RNF166 RNF168 RNF213 RNF216 RNF5 RNGTT RO60 ROCK1 RORA RPA1 RPA2 RPIA RPL13A RPL21 RPL23A RPL27A RPL31 RPL36A RPL38 RPL7 RPLP2 RPN1 RPP30 RPS12 RPS14 RPS15A RPS17 RPS18 RPS20 RPS23 RPS24 RPS27A RPS27L RPS4Y1 RPS5 RPS6KB2 RRAGA RRAGC RRM1 RSBN1 RSRC1 RSRP1 RTCB RTKN2 RUNX1 RUNX3 RWDD1 RWDD4 RXRB S100A4 S100A6 SAE1 SAFB SAFB2 SAMD3 SAMHD1 SAMSN1 SAP30BP SAR1B SAT1 SATB1 SC5D SCAND1 SCFD1 SCML4 SCNM1 SCRN2 SCYL1 SDCCAG8 SDF4 SDHAF1 SEC11C SELENOM SELENOT SELL SEMA4D SEPHS2 SERBP1 SERGEF SERINC1 SERINC3 SERPINB1 SETX SF1 SF3A1 SFMBT1 SFT2D1 SFT2D2 SGSM3 SGTA SH2D1A SH2D2A SH3BGRL SH3BP1 SH3BP2 SH3BP5 SH3GLB1 SH3KBP1 SH3YL1 SHARPIN SHMT2 SIL1 SIN3A SIPA1 SIRPG SIRT2 SIT1 SKA2 SKAP2 SKIL SKP1 SLA SLA2 SLAMF1 SLC16A1 SLC1A5 SLC25A24 SLC25A26 SLC25A3 SLC25A38 SLC25A45 SLC25A5 SLC30A9 SLC38A2 SLC39A1 SLC3A2 SLC41A3 SLC4A7 SLC71A1 SLC75A1 SLC7A6OS SLF1 SLTM SLX9 SMARCA5 SMARCC1 SMARCD1 SMC1A SMC6 SMCHD1 SMG1 SMIM15 SMIM20 SMIM7 SMPD1 SMS SMUG1 SMYD3 SNAP23 SNAP47 SNAPC5 SNRNP25 SNRNP40 SNRPD2 SNRPN SNX10 SNX5 SNX6 SNX9 SOAT1 SOCS1 SOCS2 SOCS3 SOD1 SON SORL1 SOX4 SP100 SP110 SP140 SP140L SP2 SPAG7 SPATS2L SPEN SPG11 SPG21 SPNS1 SPNS3 SPOCK2 SPON2 SPOUT1 SPTAN1 SPTY2D1 SQSTM1 SREK1 SRGN SRP54 SRP68 SRPRA SRRT SRSF11 SRSF3 SRSF4 SS18 SSR3 ST13 STAG1 STAM STARD3NL STAT3 STAT4 STAT6 STAU1 STING1 STK17A STK17B STK38L STMN1 STOM STX11 STX16 STX18 STX4 STX5 STX8 STXBP2 SUCLG1 SUCLG2 SUMO2 SUN2 SUPT3H SURF4 SUSD3 SVIP SYNE1 SYNGR2 SZRD1 TAB2 TACC1 TACC3 TAF1D TAF6 TAGAP TAOK3 TARS1 TATDN1 TAX1BP1 TBC1D19 TBC1D4 TBCD TBK1 TBPL1 TC2N TCEAL4 TCHP TCP1 TCTN3 TDG TDP1 TECR TESC TESPA1 TEX264 TFDP1 TFPT TFRC TGFB1 TGIF1 THADA THAP11 THEM4 THEMIS THEMIS2 THOC2 THUMPD1 THUMPD3 TIAM1 TIFA TIGIT TIMCC TIMM10 TIMM13 TIMM17A TIMM50 TLK1 TM2D2 TM2D3 TM7SF3 TMBIM1 TMBIM4 TMBIM6 TMC6 TMC8 TMED3 TMED4 TMED9 TMEM115 TMEM120A TMEM126A TMEM147 TMEM154 TMEM156 TMEM179B TMEM183A TMEM243 TMEM248 TMEM273 TMEM60 TMEM70 TMIGD3 TMUB1 TMX2 TNF TNFRSF13B TNFRSF14 TNFRSF18 TNFRSF1B TNFRSF25 TNFRSF4 TNFRSF9 TNFSF10 TNFSF12 TNFSF13B TNIK TNIP2 TNPO1 TNRC6A TNRC6B TOB1 TOLLIP TOMM40 TOR1AIP1 TOR1AIP2 TOX TPD52L2 TPGS2 TPM4 TPMT TPP2 TPR TPST2 TRA2A TRABD TRAF1 TRAF2 TRAF3 TRAF3IP3 TRAPPC1 TRAPPC2L TRAPPC3 TRAPPC4 TRAT1 TRIB2 TRIM14 TRIM21 TRIM38 TRIM69 TRMT10C TRMT2A TRMT61B TRNAU1AP TRNT1 TRPC4AP TRPT1 TSC22D3 TSEN15 TSEN54 TSFM TSLIG3C TSPAN14 TSPAN5 TSPYL2 TSR2 TSR3 TTC17 TTF1 TUBA1A TUBA4A TUBGCP2 TULP4 TUT4 TXNDC11 TXNDC12 TXNDC17 TYMP TYROBP U2AF1 U2AF1L4 UBA3 UBALD1 UBALD2 UBAP1 UBC UBE2A UBE2B UBE2D1 UBE2H UBE2N UBE2Z UBL3 UBL7 UBLCP1 UBN1 UBR5 UCP2 UFD1 UFL1 UFM1 UGCG UGP2 UHMK1 UMPS UNC119 UNC13D UNG UPF3A UQCRC1 UQCRFS1 UROS USB1 USF2 USP1 USP10 USP15 USP36 USP5 UTP11 UTP6 UTRN UVRAG UXS1 VAMP3 VAMP4 VAMP5 VCF1 VCP VDAC2 VDAC3 VEZF1 VEZT VMA21 VMP1 VOPP1 VPS13C VPS37B VPS4A VPS51 VSIG4 VTI1B WAS WASHC3 WDFY2 WDR1 WDR45 WDR74 WDR75 WDR82 WIPF1 WSB1 WWP1 XAB2 XBP1 XCL1 XCL2 XPC XRCC5 XRN1 XRN2 YAF2 YIPF1 YIPF6 ZAP70 ZBTB24 ZBTB35 ZC2HC1A ZC3H12A ZC3H7A ZCCHC17 ZCRB1 ZDHHC24 ZDHHC6 ZFAND1 ZFAND5 ZFP36L1 ZFP36L2 ZFTRAF1 ZMPSTE24 ZMYM2 ZMYM5 ZNF106 ZNF207 ZNF267 ZNF281 ZNF292 ZNF428 ZNF524 ZNF593 ZNF638 ZNF683 ZNF688 ZNF721 ZNF880 ZNHIT1 ZRANB2
Column: elife-77335-supp3.xlsx-Treg-gene

Paper: PMC9681209 (part 1 of 5)
